Paper: PMC9086243
Source: Rummagene, which extracts columns of genes from supplementary tables. Genes are given as human symbols even where the study used another organism, and not in the table's order.

Column: Table1.XLSX-Sheet1-ID
Caption: Click here for additional data file
Genes (132): ADA2 ANGPTL1 AQP9 ARRB1 BLNK BMPR1A BMPR1B BTC BTK C3AR1 C5AR1 CCL13 CCL18 CCL19 CCL2 CCL21 CCL3 CCL4 CCL5 CCL8 CCR1 CCRL2 CD14 CD28 CD4 CD48 CD74 CD86 CHIT1 CMTM7 COLEC12 CSF1R CSF2RB CTSB CTSS CXCL10 CXCL16 CXCR4 CYBB FABP4 FABP5 FCER1G FCGR2B FCGR3A FCGRT FGR FLT1 FPR1 GMFG GNAI1 GREM1 GRN GZMB HCK HCST HLA-DMA HLA-DMB HLA-DPA1 HLA-DQA1 HLA-DQB1 HLA-DRA HLA-DRB1 HMOX1 ICAM1 IFI30 IFITM1 IGF1 IL10RA IL13RA2 IL18 IL1B IL1RN IL2RG IL31RA IL6 IL6R IL7R ITGAL ITGB2 LCP2 LGMN LGR6 LILRB3 LYN LYZ MARCO MMP12 MMP9 MSR1 MX2 NEO1 NOX4 NPR1 NPR3 NR1H3 OAS1 OGN OLR1 PAK3 PGR PLAU PLAUR PLTP PLXNC1 PLXND1 PPARG PTPN6 PTPRC RAC2 RASGRP3 S100A8 S100A9 SECTM1 SEMA3D SHC4 SLC11A1 SPP1 SYK TAFA2 THRB TLR1 TLR2 TLR8 TNFAIP3 TNFRSF1B TNFRSF21 TNFSF10 TNFSF13B TPM2 TYROBP VAV1 VAV3
